Paper: PMC10252120
Source: Rummagene, which extracts columns of genes from supplementary tables. Genes are given as human symbols even where the study used another organism, and not in the table's order.

Column: fnins-17-1163806.nxml--Unnamed_0; fnins-17-1163806.pdf-3-Unnamed_0
Caption: analysis indicated that LPS stimulates the expression of genes involved in human neuroblastoma neurogenesis (**Table 1**)  PCR array analysis of RT2 human neurogenesis genes in ProfilerTM PCR array exposed to different concentrations of LPS compared to the control groupGeneACHEADORA1ASCL1BCL2BDNFCDK5R1CDK5RAP2CREB1DRD2FLNAHES1HEYLNEUROG2NOTCH1PTENSTAT3TGFB1RPLP0
Genes (18): ACHE, ADORA1, ASCL1, BCL2, BDNF, CDK5R1, CDK5RAP2, CREB1, DRD2, FLNA, HES1, HEYL, NEUROG2, NOTCH1, PTEN, RPLP0, STAT3, TGFB1
